Paper: PMC4030287
Source: Rummagene, which extracts columns of genes from supplementary tables. Genes are given as human symbols even where the study used another organism, and not in the table's order.

Column: 1755-8794-7-22.nxml--Gene
Caption: with different polymalformative genetic syndromes were randomly selected from previously published case reports (patients **1**)  Characteristics of the test patients selected from the literatureSIX3NEK1SLC26A2GPR56RAD21COL2A1EHMT1STRA6RBM10TCF4WNT7ANOGWNT4GLI3SC5DLRAB23DHCR24NSD1DHCR7IHH
Genes (20): ADGRG1 COL2A1 DHCR24 DHCR7 EHMT1 GLI3 IHH NEK1 NOG NSD1 RAB23 RAD21 RBM10 SC5D SIX3 SLC26A2 STRA6 TCF4 WNT4 WNT7A
